Paper: PMC10860235
Source: Rummagene, which extracts columns of genes from supplementary tables. Genes are given as human symbols even where the study used another organism, and not in the table's order.

Column: 13048_2024_1361_MOESM2_ESM.docx-0-Gene
Genes (15): FGFR1 TGFB2 FSHR SOX5 SOX4 CD274 CYP2B6 DMRTC1 GDF6 CYP3A7 IL27 BMP2 IL6R HSD17B3 CASR
